Paper: PMC12125258
Source: Rummagene, which extracts columns of genes from supplementary tables. Genes are given as human symbols even where the study used another organism, and not in the table's order.

Column: 41698_2025_Article_950.nxml-Table_3-Gene-name; 41698_2025_Article_950.nxml-Table_4-Unnamed_0; 41698_2025_950_MOESM1_ESM.pdf-12-Gene-name
Genes (6): BRCA1 ERBB2 GATA3 MAP3K1 PIK3CA TP53
